Paper: PMC4314639
Gene lists read by software from the paper's tables and supplementary files (Rummagene). Names were converted to human gene symbols, whatever the organism studied; row order is not kept.

Column: srep08192-s2.xls-gene_diffexp-Gene_Name
Caption: Supplementary InformationDataset 1
Genes (2144): A1CF A2ML1 A4GALT AAR2 AARS1 AARS2 AATF ABCA3 ABCC1 ABCC8 ABCD4 ABCF3 ABCG2 ABCG4 ABHD12B ABHD2 ABI1 ABL1 ABTB2 ACAA2 ACAD9 ACADS ACAT1 ACBD6 ACO1 ACO2 ACOT13 ACOT4 ACOT7 ACOT9 ACP2 ACRV1 ACSS3 ACTG2 ACTR1A ACTR3 ACTR8 ADAM10 ADAM28 ADAMTS17 ADAP1 ADAR ADCY5 ADCY9 ADGB ADI1 ADRA2B AEN AFF1 AFG3L2 AFM AGFG1 AGFG2 AGO1 AGPAT2 AGXT AHDC1 AHSA1 AIDA AKAP19 AKAP7 AKIRIN1 AKNA AKR1A1 AKT1 AKT1S1 ALDH4A1 ALDOA ALOX15 AMBP AMBRA1 AMMECR1L ANAPC11 ANAPC16 ANAPC2 ANAPC7 ANKRD10 ANKRD13A ANKRD27 ANKRD49 ANKS1A ANKS4B AP1G1 AP1M2 AP2A2 AP2M1 AP3M1 APBA1 APH1A APOO ARAF ARF3 ARF6 ARFGAP2 ARHGAP10 ARHGAP22 ARHGAP30 ARHGAP35 ARHGAP45 ARHGDIA ARHGEF11 ARID5A ARL15 ARL3 ARL5B ARMC6 ARMC7 ARV1 ASAP2 ASAP3 ASB1 ASB3 ASB6 ASCC2 ASF1B ASH2L ASNS ASPSCR1 ASTL ASTN2 ASXL1 ATAD1 ATAD3A ATAT1 ATF4 ATF7IP2 ATG13 ATG3 ATG4B ATG7 ATL3 ATN1 ATP2A1 ATP2A3 ATP5F1C ATP5MC3 ATP6V0C ATP6V0D1 ATP6V1E1 ATP7A ATP9A ATPAF1 ATPAF2 ATRAID ATXN10 ATXN1L ATXN7 ATXN7L2 AUH AVL9 AXIN2 AZIN1 B4GALT2 B9D1 BACC1 BAG1 BAIAP2L1 BAIAP3 BAMBI BANF1 BAP1 BARX2 BBS1 BBS10 BCAR3 BCKDHA BCL2L1 BCL2L10 BCL2L12 BCR BCS1L BDH1 BICDL1 BICRAL BLMH BLTP3A BMAL2 BMP15 BOLA1 BOLA2B BPHL BRD3 BRD9 BRF2 BSG BTBD18 BTF3L4 BTNL9 BTRC BUB1 BYSL C10orf88 C11orf24 C12orf76 C15orf40 C17orf75 C19orf47 C1QTNF6 C1orf53 C1orf56 C2CD2L C2orf42 C5AR1 C6orf120 C6orf136 C6orf52 C7orf25 CABP7 CACNA1B CACNA1H CACNA2D2 CAD CALCOCO1 CALCOCO2 CALR CAMSAP3 CAMTA2 CANT1 CANX CAP1 CAPN13 CAPN5 CAPRIN1 CAPZA1 CARMIL2 CARS1 CASKIN1 CASKIN2 CASP9 CBFA2T3 CBX2 CBX3 CBX8 CBY1 CC2D1B CCAR2 CCDC102B CCDC124 CCDC127 CCDC175 CCDC22 CCDC3 CCDC50 CCDC86 CCDC87 CCDC9 CCDC90B CCL20 CCM2L CCNF CCNI2 CCNJ CCNK CCNP CCR3 CCS CCT4 CCT5 CCZ1 CCZ1B CDC16 CDC20 CDC42EP4 CDC45 CDC6 CDC7 CDCA7L CDK1 CDK16 CDK17 CDK18 CDK5 CDK5R2 CDK5RAP1 CDON CDS2 CELA2A CENPA CENPP CENPQ CENPW CEP55 CEP76 CERS4 CETN2 CFAP298 CFAP91 CFAP96 CGGBP1 CGREF1 CHCHD2 CHCHD3 CHIC2 CHMP4B CHMP5 CHMP7 CHPF CHRNA5 CHRNE CHSY1 CHTF18 CHTOP CHURC1 CIAO2B CIRBP CISD1 CISD2 CISH CKS2 CLCC1 CLDN22 CLDND1 CLEC10A CLEC4C CLK1 CLK3 CLN6 CLPTM1 CMAS CNDP2 CNNM2 CNOT1 CNOT10 CNPY3 CNTN5 COA4 COASY COCH COG7 COG8 COL18A1 COMMD1 COMMD3 COMMD4 COMMD5 COMMD9 COPB2 COPRS COPS2 COPS3 COPS4 COPS7A COPS7B COQ2 COQ7 COQ9 CORO1C COX10 COX14 COX4I1 COX5B COX6A1 COX8A CPEB2 CPLX1 CPNE9 CPSF1 CPSF3 CPT2 CREBL2 CRELD1 CRIPT CRMP1 CRNKL1 CRTC2 CRTC3 CRY1 CSK CSNK1D CSNK1E CSRNP2 CSRP1 CSRP2 CSTF1 CTBS CTC1 CTNNBL1 CTNS CTSB CTSC CTSF CTTNBP2NL CUL4B CWF19L1 CWF19L2 CXCL17 CXorf38 CYB5A CYB5B CYB5D1 CYBC1 CYFIP1 CYP2S1 CYP46A1 CYREN CYSTM1 CYTH2 CYTH3 DAAM2 DAD1 DAGLB DAPK3 DAPP1 DAZAP1 DCTN1 DCTN3 DCTN5 DCUN1D1 DCUN1D2 DCUN1D3 DDHD2 DDX11 DDX20 DDX23 DDX31 DDX41 DDX49 DDX5 DDX50 DDX56 DDX6 DEAF1 DEDD DEDD2 DEF8 DENND4C DES DGCR6 DGCR6L DGCR8 DGKZ DHCR7 DHDDS DHX30 DHX58 DHX8 DIABLO DIDO1 DIPK1A DIRAS1 DISP2 DLAT DLG3 DLGAP5 DLX6 DMAP1 DMPK DMRTB1 DMRTC2 DMTN DNAAF1 DNAH10 DNAJA3 DNAJA4 DNAJB1 DNAJB11 DNAJB2 DNAJC10 DNAJC11 DNAJC14 DNAJC17 DNAJC19 DNAL4 DOCK6 DOCK7 DOK2 DOK5 DOK6 DOT1L DPF2 DPH2 DPH3 DPP3 DPP8 DPY19L3 DR1 DRAM2 DRC10 DRG1 DTX2 DUSP12 DUSP6 DVL1 DYNLL2 DYNLRB1 DYNLT2B DYRK1A DYRK2 DYSF E2F2 E2F4 EARS2 EBF1 EBP EBPL EDC3 EDC4 EED EEF2K EEF2KMT EEPD1 EFCAB10 EFCAB12 EFNA3 EFTUD2 EGLN2 EHD1 EHD4 EHF EHMT2 EIF2B4 EIF3B EIF3G EIF3J EIF4E2 EIF4EBP1 ELAC1 ELAPOR1 ELL ELMO2 ELOF1 ELOVL5 ELP3 EMC8 EMD EMILIN2 EML1 EMX1 EMX2 ENG ENHO ENO1 ENSA ENTREP1 ENTREP2 EPB41L2 EPB41L3 EPHX1 EPN1 EPN2 EPOP EPS15L1 ERBIN ERCC2 ERCC3 ERGIC2 ERH ERP29 ESR2 ESRP1 ESS2 ESYT3 ETF1 ETHE1 EVL EXOC3 EXOC7 EXOSC7 FAAP20 FAAP24 FADS1 FAF1 FAIM FAIM2 FAM117A FAM117B FAM120B FAM167A FAM168A FAM174B FAM174C FAM234A FAM234B FAM81B FASTK FASTKD3 FASTKD5 FAU FAXDC2 FBH1 FBLN7 FBN1 FBRS FBXL12 FBXL13 FBXL16 FBXO11 FBXO16 FBXO25 FBXO3 FBXO42 FBXW9 FCF1 FCHO1 FCHO2 FEM1C FERRY3 FGD3 FH FIRRM FKBP4 FKBP5 FKBP6 FLNC FLOT2 FLYWCH2 FMN2 FNDC4 FOCAD FOXH1 FOXJ3 FOXK2 FOXM1 FOXN4 FOXP3 FOXRED2 FPGS FRAT1 FRAT2 FRS2 FSTL5 FTL FTSJ1 FUBP3 FUNDC1 FUNDC2 FUS FUT8 FXR2 FZR1 GAB2 GABARAPL1 GABRQ GAD1 GAK GAREM2 GARIN5A GAS2L3 GBE1 GBX1 GCC1 GDI1 GDI2 GEMIN6 GET4 GGA1 GGA2 GGA3 GHITM GIGYF1 GIPC1 GIT2 GKAP1 GLE1 GLRX3 GLTP GLUL GMEB1 GMPPA GMPPB GMPR2 GNA13 GNAI2 GNAI3 GNB2 GNG2 GNL3 GNPNAT1 GOLGA6B GOLGA8B GOLM2 GON7 GORASP1 GOSR2 GOT2 GPAT4 GPATCH3 GPBP1 GPD1 GPD2 GPHRA GPI GPKOW GPN1 GPN2 GPR137 GPR19 GPR39 GPR82 GPR85 GPRASP3 GPS2 GPSM2 GRAMD2A GRB10 GRHL2 GRIA1 GRINA GRIP1 GRPR GRSF1 GRWD1 GSTZ1 GTF2B GTF3C2 GTPBP1 GTSF1 GUCA1B GUF1 GYG1 GYG2 GYS1 H2AC14 H2AZ2 H2BC12 H3-5 H4C8 HABP2 HAPSTR1 HARS1 HAUS5 HAUS7 HAX1 HBM HBP1 HCCS HDC HDDC2 HDGFL2 HDLBP HEBP2 HECTD3 HERC6 HEXIM1 HEXIM2 HGH1 HHLA1 HID1 HIF1A HIF1AN HIF3A HIP1R HIPK1 HMG20B HMGCL HMGN2 HNRNPC HNRNPD HNRNPUL2 HOMEZ HOOK2 HOXC9 HROB HSD11B1L HSD17B4 HSD17B7 HSF1 HSH2D HSPA12A HSPA12B HSPA1L HTR5A HUWE1 HVCN1 HYAL2 HYAL3 HYDIN HYLS1 ICA1 IDE IDH2 IFFO1 IFT140 IFT25 IFT27 IFT52 IFT56 IGDCC3 IGF2BP3 IKBKB IKBKE IL10RB IL16 IL17RD IL2RA IL3RA IL6ST ILRUN IMMP1L IMP4 IMPA2 INO80C INPP5A INPP5B INPP5J INPP5K INTS10 INTS14 INTS9 INVS IP6K2 IPO13 IPPK IQCC IQSEC1 IRAG1 IRF2BP1 IRF6 ISYNA1 ITGAE JAG2 JAM3 JMJD7-PLA2G4B JRKL JTB KANSL3 KAT5 KAT7 KBTBD11 KBTBD8 KCNC4 KCNJ6 KCNS3 KCTD10 KCTD17 KCTD21 KCTD5 KCTD7 KCTD8 KDF1 KDM1B KDM2B KDM8 KIAA1671 KIF22 KIF3C KIF7 KIFC2 KIFC3 KIRREL1 KIZ KLC3 KLHDC2 KLHDC3 KLHL15 KLHL17 KPNA2 KRABD4 KRIT1 KSR2 L3HYPDH LACC1 LACRT LAD1 LAMTOR4 LANCL2 LARP6 LATS1 LCORL LCTL LDLRAP1 LEMD2 LENG1 LENG8 LGALS1 LGALS7B LGALS8 LGTN LHX4 LIAS LIMK1 LIN37 LMBR1L LMF1 LMF2 LMTK2 LNX2 LOXHD1 LPCAT4 LRCH4 LRP12 LRP5 LRR1 LRRC17 LRRC27 LRRC42 LRRC46 LRRC59 LRRTM4 LSM4 LSM7 LTBP2 LYPD1 LYPLAL1 LYSET LYSMD3 LZTS2 M1AP MAB21L3 MACC1 MACROH2A2 MAD1L1 MAD2L1BP MADD MAEA MAGI3 MAGOH MAJIN MAN2C1 MAP1LC3B MAP1LC3B2 MAP1S MAP3K11 MAP3K12 MAP4K4 MAP6D1 MAP7D1 MAPK12 MAPK7 MAPKAPK2 MAPRE3 MAST2 MASTL MB21D2 MBD1 MBD3 MC2R MCAT MCM2 MCM3 MCM3AP MCM5 MCM7 MCRIP1 MCRS1 MDC1 MDH1 MDH2 MDM2 ME2 MECOM MED10 MED11 MED12 MED16 MED23 MED24 MED25 MED4 MED7 MEF2D MEN1 MEPCE METTL13 METTL17 METTL25B METTL4 MEX3C MEX3D MFAP3 MFAP4 MFSD2A MGAT4A MGAT4B MGAT5 MGRN1 MICAL2 MIER2 MIER3 MINK1 MIXL1 MKKS MKNK1 MKNK2 MKRN1 MKS1 MKX MMS19 MMUT MND1 MOB1A MOB1B MOCS2 MON1A MORC2 MORN2 MOSPD3 MPC2 MPG MPHOSPH6 MPP2 MPP3 MPV17 MPZL1 MRFAP1L1 MRGBP MRM3 MRNIP MRPL11 MRPL14 MRPL34 MRPL36 MRPL4 MRPS22 MRPS24 MRPS31 MRPS9 MRTFA MRTFB MTA2 MTARC2 MTCH2 MTFR1 MTFR1L MTMR10 MTMR14 MTMR2 MTMR7 MTNR1B MTOR MTPN MTX3 MUC16 MUC20 MUS81 MYBBP1A MYDGF MYL12B MYO5B MYO7B MYO9A MYO9B MYRIP N4BP2L2 NAA11 NAA38 NAA50 NACC1 NAGPA NANOS1 NAPA NARF NARS1 NAT1 NAT10 NAV1 NBPF11 NCALD NCF2 NCKAP5L NCKIPSD NCOA1 NCOA2 NCOA3 NCOA4 NDFIP1 NDRG1 NDRG4 NDST2 NDUFA11 NDUFA13 NDUFAB1 NDUFB2 NDUFB5 NDUFB9 NDUFC2 NDUFS3 NDUFS7 NDUFV2 NECAB1 NECAP2 NECTIN1 NEFH NEK4 NEK6 NELFE NEURL1B NFE2L2 NFKB2 NFKBIE NFU1 NFYC NGRN NHERF1 NHSL1 NIPSNAP1 NISCH NKD2 NLGN2 NLK NLRP2 NMD3 NME3 NMRK2 NMT1 NOBOX NOC2L NOL12 NOP2 NOSTRIN NOX5 NPC1 NPHP4 NPIPB3 NPTN NPTX2 NR1D1 NR1H2 NR2C2 NRAP NRBP1 NSDHL NSMCE3 NTHL1 NUCLEOLIN NUDC NUDCD2 NUDT16 NUP153 NUP188 NUP205 NUP214 NUP42 NUP85 NXPH4 OAS3 ODAD4 ODC1 ODF2 OGG1 OIP5 OPALIN OR3A2 ORAI1 ORC1 ORC2 ORC5 ORMDL1 OSBP OSBPL10 OSER1 OSGEPL1 OSR1 OSTF1 OTUB1 OTUD7B OTULIN OTX2 OXT P2RX4 P2RY6 P4HA1 PABIR1 PABPC4 PACC1 PACS2 PACSIN2 PACSIN3 PADI6 PAFAH1B1 PAGR1 PAIP2 PALM3 PAMR1 PAN3 PAQR7 PARK7 PARP12 PARP4 PATL2 PAXBP1 PCCB PCDH1 PCED1A PCGF3 PCID2 PCNX3 PCOLCE2 PCP4L1 PCSK6 PCSK9 PCYOX1L PCYT2 PDAP1 PDCD6IP PDE6B PDE9A PDF PDHB PDIA4 PDK2 PDLIM1 PDLIM2 PDP2 PDXK PDZK1 PEAK1 PEDS1-UBE2V1 PES1 PEX11B PEX14 PEX19 PEX2 PEX26 PEX3 PFDN1 PFKFB3 PFKL PFN2 PGA3 PGAP6 PGBD5 PGK1 PGM1 PGM3 PGPEP1 PHACTR1 PHB2 PHC1 PHC2 PHF12 PHF13 PHF5A PHF8 PHYKPL PID1 PIEZO1 PIGC PIGP PIK3R2 PIM3 PIN1 PIP4K2B PITPNA PITPNB PITPNM1 PKN1 PKNOX2 PLA2G4F PLB1 PLCG2 PLD1 PLEKHA4 PLEKHB1 PLEKHG3 PLEKHG5 PLEKHG6 PLEKHG7 PLEKHM1 PLEKHO1 PLK1 PLK3 PLLP PLXNA3 PML PMM1 PMM2 PMPCA PNMA1 PNPLA2 PNRC1 POFUT2 POGLUT2 POLA2 POLDIP2 POLE POLE4 POLG2 POLH POLI POLR1A POLR1B POLR1C POLR1H POLR2F POLR3C POLR3D POLR3E POMGNT1 POMZP3 PPAN PPARD PPAT PPCDC PPDPF PPEF1 PPIA PPIAL4A PPIAL4G PPIF PPIH PPL PPM1D PPM1E PPM1G PPM1H PPP1R11 PPP1R12C PPP1R13B PPP1R14B PPP1R35 PPP1R9B PPP2R2B PPP2R2D PPP2R3B PPP2R3C PPP2R5D PPP3CB PPP3R1 PPP4C PPP4R3B PPRC1 PQBP1 PRDM2 PREB PRELP PRKCG PRKCSH PRKCZ PRKD2 PRKRA PRMT1 PRMT2IP PROSER3 PRPF18 PRPF19 PRPF31 PRPF38A PRPF40B PRPS1 PRPSAP1 PRR12 PRR5 PRRC2A PRRG4 PRXL2A PSEN1 PSMA1 PSMA5 PSMB2 PSMB3 PSMB4 PSMB6 PSMC1 PSMC2 PSMD10 PSMD13 PSMD14 PSMD4 PSMD9 PSMF1 PSRC1 PTBP1 PTBP2 PTP4A3 PTPN12 PTPN23 PTPN5 PTPN9 PTPRA PTPRH PUDP PUF60 PUM1 PUM2 PUS10 PWP2 PYCR1 PYGB PYM1 QRICH1 R3HCC1L R3HDM2 RAB1B RAB20 RAB23 RAB24 RAB29 RAB2B RAB33B RAB3IL1 RAB40C RAB43 RAB5C RABAC1 RABIF RACGAP1 RAD23B RAD51 RAD54L RAI1 RALB RALGPS1 RANBP3 RANBP6 RANGAP1 RAP1B RAP2B RARA RASAL3 RASGRP3 RASSF3 RASSF8 RAX2 RBBP4 RBCK1 RBM10 RBM12B RBM14 RBM19 RBM28 RBM8A RBMS2 RBPMS RBPMS2 RCAN2 RCL1 RECQL5 REEP2 REEP4 RELA RELL2 RETREG1 RETREG2 RETSAT REX1BD RFC5 RFNG RGS2 RHBDD2 RHEB RHEBL1 RHOBTB2 RHOC RIBC1 RIC3 RIC8A RIMKLB RIMOC1 RLIG1 RLIM RMDN3 RMND5B RMP64 RNASEH2C RND1 RND2 RNF121 RNF122 RNF130 RNF139 RNF144A RNF169 RNF183 RNF185 RNF187 RNF220 RNF25 RNF31 RNF40 RNF7 RNH1 RNLS RNPS1 ROBO4 ROGDI RPAIN RPAP3 RPF1 RPH3A RPL17 RPL18 RPL26L1 RPN1 RPS6KA1 RPS6KA5 RPTOR RPUSD2 RRAGC RRAS2 RRP9 RTCB RTF2 RTP2 RTTN RUFY1 RUSF1 RXRB RXYLT1 SAMD4B SAP130 SAP30BP SAR1B SART1 SAV1 SAYSD1 SBF1 SBF2 SBNO2 SCAF1 SCAMP3 SCAP SCFD2 SCN3A SCNM1 SCYL1 SDCCAG8 SDE2 SDF2 SDHA SDHB SDK2 SDR42E1 SDS SEC11C SEC13 SEC22B SEC61B SELENOH SELENOK SELENON SELENOO SEMA4F SEMA4G SENP3 SENP5 SENP8 SEPHS1 SERF1A SERF1B SERF2 SERHL2 SERINC2 SERP1 SERPINB3 SERTAD1 SETD1B SETD4 SETDB1 SF1 SF3A2 SF3B4 SFI1 SGMS2 SGTA SH2D4B SH3BP1 SH3GL2 SH3PXD2B SHARPIN SHB SHLD1 SHMT2 SHOC2 SHROOM2 SHTN1 SIAH2 SIDT2 SIRT3 SIRT5 SIRT6 SKA2 SLA2 SLBP SLC10A3 SLC12A7 SLC13A3 SLC17A7 SLC19A1 SLC22A5 SLC25A1 SLC25A18 SLC25A37 SLC25A42 SLC25A46 SLC25A6 SLC29A2 SLC29A3 SLC30A3 SLC31A2 SLC35A4 SLC35B1 SLC35C1 SLC35F2 SLC35H1 SLC36A1 SLC38A12 SLC39A3 SLC41A2 SLC41A3 SLC43A2 SLC44A1 SLC45A1 SLC45A4 SLC4A11 SLC4A1AP SLC5A6 SLC6A16 SLC6A9 SLC7A5 SLC7A9 SLC8A1 SLC8A2 SLC9A6 SLCO4A1 SMAP2 SMARCA2 SMARCAL1 SMARCD3 SMCO4 SMG5 SMG9 SMIM15 SMOX SMPD3 SMPD4 SMS SMYD5 SNAP23 SNAP29 SNAP91 SNAPIN SNCB SNPH SNRPA SNRPB SNRPF SNTA1 SNUPN SNX1 SNX15 SNX17 SNX18 SNX21 SNX24 SNX25 SOCS2 SOD1 SORBS1 SP3 SPAG16 SPANXC SPATA1 SPATA2 SPDYC SPINT2 SPMIP4 SPMIP9 SPNS2 SPOCK3 SPPL2B SPR SPRED2 SPSB3 SPTBN2 SRA1 SRF SRPRA SRRD SRSF1 SRSF8 SSBP1 SSBP4 SSR1 SSR3 SSR4 SSTR3 SSU72 ST13 ST3GAL4 ST8SIA1 STARD5 STIMATE STIP1 STK11 STK16 STK17B STK36 STK40 STRADA STT3B STX18 STX3 STX4 STX5 STYX STYXL1 SUFU SUGCT SUMO2 SUMO3 SUPT5H SUPT6H SUPT7L SUPV3L1 SUSD3 SUV39H2 SVBP SYN2 SYNPO2 SYT10 SYT17 SYT2 SZRD1 TAB1 TAC1 TACC3 TACO1 TAF13 TAF1C TAF4 TAF6 TAF9B TAFA2 TAFA4 TALDO1 TANK TAOK2 TARS3 TATDN2 TBC1D10B TBC1D2 TBC1D25 TBC1D7 TBC1D9B TBCEL TBKBP1 TBPL1 TC2N TCAF1 TCF19 TCHP TCN2 TCTN1 TEAD4 TEK TENT5B TEPSIN TES TESK1 TESK2 TET2 TFAP4 TFE3 TFIP11 TFR2 TGIF2 THAP3 THAP4 THAP5 THAP7 THAP9 THNSL1 THOC1 THOC7 THTPA TIGD7 TIMM17B TIMM44 TIMM9 TIMP2 TINF2 TIPIN TJAP1 TK1 TKT TLE2 TLE4 TLK1 TMCC2 TMED1 TMED7 TMEM107 TMEM11 TMEM115 TMEM116 TMEM120B TMEM123 TMEM126A TMEM127 TMEM140 TMEM143 TMEM14A TMEM150A TMEM161A TMEM167A TMEM171 TMEM175 TMEM179B TMEM183A TMEM185A TMEM185B TMEM201 TMEM205 TMEM209 TMEM214 TMEM216 TMEM234 TMEM25 TMEM255B TMEM263 TMEM268 TMEM33 TMEM39A TMEM39B TMEM53 TMEM62 TMEM63A TMEM63B TMEM63C TMEM69 TMEM86A TMPPE TMPRSS5 TMX2 TNFAIP6 TNFRSF11A TNFRSF12A TNN TNNI1 TNNT1 TOGARAM2 TOM1L1 TOM1L2 TOMM40 TOMM6 TOP3B TOP6BL TOR1AIP2 TOX4 TP53INP1 TP63 TPGS2 TRABD TRAF2 TRAF5 TRAIP TRAM1 TRANK1 TRAP1 TRAPPC10 TRAPPC12 TRAPPC6B TREM2 TRIAP1 TRIM15 TRIM21 TRIM26 TRIM28 TRIM32 TRIM41 TRIM45 TRIM6-TRIM34 TRIM60 TRIM61 TRIM62 TRIM68 TRIOBP TRIP10 TRIP11 TRIP12 TRIP4 TRIT1 TRMT112 TRMT44 TRNAU1AP TRPC4AP TRPV6 TSKU TSLIG3C TSNAXIP1 TSPAN5 TSPYL1 TSPYL4 TSR2 TTC1 TTC31 TTC32 TTC5 TTI1 TTI2 TTLL12 TTLL4 TTYH2 TUBB4B TUBB8 TUBD1 TXN TXNDC11 TXNL4B TYK2 U2AF1 U2AF2 UBA1 UBA5 UBALD1 UBAP1 UBAP2L UBE2A UBE2D2 UBE2J2 UBE2QL1 UBE2T UBE2V1 UBE3D UBTD2 UBXN11 UBXN6 UCK2 UIMC1 ULK3 UNC93A UPF2 UPK3BL1 UQCRB URGCP UROD USF1 USP17L2 USP19 USP2 USP20 USP32 USP5 USP50 USP53 USP6NL UTP11 UTP15 UTP6 VAMP8 VARS2 VAT1 VCF1 VCPIP1 VDAC3 VEPH1 VLDLR VMAC VMP1 VPS11 VPS18 VPS26B VPS33A VPS35 VPS45 VPS4A VSIG10L VTI1B WARS1 WBP2 WDFY1 WDR12 WDR25 WDR37 WDR4 WDR46 WDR59 WDR5B WDR83OS WDR91 WDTC1 WFDC10A WFS1 WLS WNT6 WRAP53 WRAP73 WRNIP1 WSCD1 WTIP XAB2 XPC XPO1 XPO5 XPO6 XPO7 XYLT2 YBX2 YIPF1 YIPF3 YIPF6 YJU2B YKT6 YWHAG YWHAZ ZAR1 ZBTB16 ZBTB17 ZBTB18 ZBTB33 ZBTB45 ZBTB5 ZBTB8B ZDHHC13 ZFAT ZFP1 ZFP14 ZFP2 ZFP3 ZFPL1 ZFR2 ZFTRAF1 ZFYVE21 ZGPAT ZKSCAN2 ZMAT2 ZMAT5 ZMIZ2 ZMPSTE24 ZMYM3 ZMYM4 ZMYND19 ZNF10 ZNF100 ZNF132 ZNF133 ZNF134 ZNF135 ZNF141 ZNF142 ZNF146 ZNF155 ZNF174 ZNF18 ZNF180 ZNF19 ZNF2 ZNF200 ZNF212 ZNF214 ZNF217 ZNF222 ZNF224 ZNF225 ZNF229 ZNF232 ZNF235 ZNF239 ZNF257 ZNF266 ZNF274 ZNF285 ZNF300 ZNF304 ZNF335 ZNF337 ZNF341 ZNF343 ZNF346 ZNF35 ZNF383 ZNF384 ZNF394 ZNF398 ZNF408 ZNF410 ZNF415 ZNF416 ZNF419 ZNF428 ZNF431 ZNF438 ZNF443 ZNF449 ZNF45 ZNF460 ZNF473 ZNF483 ZNF490 ZNF493 ZNF501 ZNF510 ZNF512 ZNF513 ZNF518B ZNF526 ZNF529 ZNF543 ZNF547 ZNF548 ZNF549 ZNF552 ZNF555 ZNF557 ZNF562 ZNF564 ZNF57 ZNF570 ZNF571 ZNF574 ZNF580 ZNF586 ZNF589 ZNF592 ZNF595 ZNF597 ZNF598 ZNF606 ZNF607 ZNF615 ZNF623 ZNF628 ZNF641 ZNF646 ZNF649 ZNF662 ZNF687 ZNF70 ZNF706 ZNF718 ZNF736 ZNF746 ZNF747 ZNF749 ZNF761 ZNF764 ZNF765 ZNF766 ZNF777 ZNF782 ZNF784 ZNF79 ZNF799 ZNF808 ZNF814 ZNF823 ZNF83 ZNF835 ZNF844 ZNF875 ZNHIT3 ZNHIT6 ZP3 ZPR1 ZRANB2 ZRSR2 ZSCAN18 ZSCAN2 ZSCAN22 ZSCAN26 ZSCAN29 ZSCAN31 ZSWIM8
